Paper: PMC10235092
Source: Rummagene, which extracts columns of genes from supplementary tables. Genes are given as human symbols even where the study used another organism, and not in the table's order.

Column: 41398_2023_Article_2438.pdf-26-Mean_expression_levels_SD; 41398_2023_2438_MOESM1_ESM.docx-1-A2M
Caption: and controls for plasma cytokines levels and white cell counts are presented in Table **3**  Supplementary Material
Genes (13): IL6, STAT1, CXCL12, FKBP5, SGK1, TNF, MIF, USP18, ISG15, P2RX7, AQP4, CCL2, CRP
